Paper: PMC5442428 (part 2 of 3)
Gene lists read by software from the paper's tables and supplementary files (Rummagene). Names were converted to human gene symbols, whatever the organism studied; row order is not kept.

Column: onc2016427x13.xlsx-Stem_cell-like_signatures-Unnamed_6
Caption: Click here for additional data file
Genes (37): JARID2 ZIC2 JADE1 KAT6A REST ZEB2 MLLT10 MSC ZIC1 SALL1 TAL1 IFI16 SOX2 POU5F1 COMMD3 KLF5 FOXO1 MED12 TBL1XR1 NANOG PHF8 STAT3 NFE2L3 HMG20A ZFP36L1 EOMES TAF12 TLE3 POLR3G PRDM14 TCF20 HESX1 TCF7L1 HHEX IRX2 ZIC3 ARID1B

Column: onc2016427x13.xlsx-Stem_cell-like_signatures-Unnamed_7
Caption: Click here for additional data file
Genes (989): NTRK1 PLEC MSC DUOX1 CDH23 DGKG PODN PTPRT LGI3 PCDH11X KY FBP1 IRX4 HOXD8 ADRB1 TMEM59L ANOS1 PAX3 NR4A3 MT1M VSX2 CD8A ELAVL3 NDNF NPNT NEUROG3 ALX3 SLC26A4 BATF3 FFAR4 HHAT ALKAL1 SOX1 FIGLA SCP2 WNT7A TFAP2C TMEM88 HHIP PLPPR4 PCDH8 ITGA4 CACNA1E TMEM54 SGPP2 NCAM1 GBX2 GRID1 TUBA4A FOXB1 CYP26A1 KCNK4 EPHA10 PARD3 FAM43B NEFH ASTN2 GGN ZNF287 FLT3 ADRB3 HOXB2 HS3ST4 GDF7 OTOP2 CBLN4 USP3 UCP1 MLNR ANKRD20A1 LGR5 EN2 FRMPD1 NRCAM CYP26C1 NAV2 SLCO4A1 IMPDH1 COL4A6 TMEM255A LHX8 VDR MAP6 UPB1 CACNA1A SLC12A5 IKZF3 INSM1 OTOP1 MGLL ADCY4 COLEC12 PABPC1L2A HBA1 DUSP6 ARHGAP6 VAX2 NEFL RGS10 CDX2 YRDC SPOCK2 COXFA4L2 RBP7 FOXL1 MT1H PTGFR LTK GPC3 FOXL2 CA10 APBB1IP UCN BCL2 GSX1 DCC CH25H CSMD1 SYT10 GPR50 PTCHD1 PAX2 ITPKA LRRC3B CAMK2N1 SLC40A1 MYO5B SLCO2A1 IHH DKK1 BMI1 COL24A1 SLITRK3 KCNC2 SHOX KCNA1 ANXA2R DLL4 EFNB1 BHLHE22 RCSD1 PTF1A TCEAL2 PLCB1 C1orf115 DHH TUBA8 HCN4 NKX3-2 PRAC1 CDC20B TUBA4B GSTM3 GHR RASGRF1 GABBR2 GPM6B LPL LBX1 MESP1 CEMIP GATM TSLP XYLT1 COL4A5 ASCL4 GPC5 NGF KCNK12 POU4F2 RYR3 ZNF365 SETD7 STMN2 SLIT1 BMP3 PRDM12 CRACDL FOXA2 CCBE1 IL17RA FBXL8 ADCYAP1 SPON2 EPHB3 PITX1 RAX ESX1 GPR137B HOXC5 AMN DSCAML1 KCNAB1 EML5 RASEF ADCY8 HTRA4 GJA9 NKX2-3 HTR7 FGF13 POMC WNT6 QRFPR IRX3 NAGS CLEC14A UNC5C PRKG1 PCSK9 CYFIP1 RGS20 DPY19L2 METRNL PXMP2 NRK TAFA4 SLC27A2 ADGRB2 RIPOR1 CFAP91 FGF5 HOXD1 HOXD11 TCEAL3 TFAP2E GPR12 ACADL NPR3 TNFRSF9 ZFYVE28 CACNA1B ANKRD18A SV2B NOTCH2 SCN4B LYPD1 EPHA4 SIX6 MLLT3 SOX3 HOXB6 RGS9BP NRP1 PHOX2A GADD45G HTR2C RIPK4 SLC6A1 MCOLN3 PKNOX2 DLX4 PYY FOXD3 FOXF1 CBX8 KIRREL3 PRMT8 DACH1 OTX1 CASZ1 TRADD LMX1B TMEM26 DMRT3 TRIM36 ALX1 STXBP6 ADAM12 TACR1 ZNF711 ALOX5 ZIC4 HOXC11 SHH KCNA5 FLI1 FRMPD4 OSR1 NID2 EBF3 VASH1 GATA5 HS3ST3B1 ADGRA2 CSMD3 RXRG CLEC4G CRLF1 PCDH11Y CLIC6 ARL9 ADRA2A GALNT18 ADAMTS15 TBL1X WNT3A SCD5 GUCY1A1 NHS SSTR1 SCNN1G FBLN7 GPR88 SYTL4 CD99 ONECUT1 SDR16C5 RAB31 CORO6 DOK6 ANKRD18B NKX2-8 MAPK8IP2 EDN3 TSPAN6 VSIG2 EVA1C LRATD1 SMIM14 DSC3 TLX2 RSPO2 DACH2 ITGA11 OTP RASSF5 GPR101 DUSP4 ESAM TLL2 PDE8B PARM1 NOXO1 TRH LAMA3 PHLDB1 PIR DKK2 ERICH5 MT1A EMX2 MAB21L2 GATA4 GDNF TBX3 BHMT TLX1 RAB6C PIGV HPCAL1 PHYHIPL SEMA4F COLGALT2 CYP24A1 ZMYND15 RBBP7 SMAD6 INSM2 IRS4 EIF4E3 POU4F3 SPON1 LCORL TRHDE RAB40B HOXC4 GRIK3 IL1RAPL1 KAZALD1 SLC30A2 FOXG1 POU4F1 CYP27B1 CDC50B PDZD2 NBL1 TBX21 LRCH2 LETM2 SRD5A2 SSTR2 RAPGEF4 LYSMD2 CYP1B1 AFF2 SLC66A1 THBD NEFM EN1 ADAMTSL3 ASIC2 COL25A1 SLC6A11 DMRT2 BTG2 CHODL TMEM164 VWA3B WNT10B SHISA2 DCLK2 OLIG1 ROBO3 CACNA1G NFIC NEUROG1 TRPC5 KCTD3 RPRML SLC1A2 ERBB4 HHEX PHOX2B RIPK3 FZD2 PYCARD PAPPA PTPRU HSPA6 FAM89A FGF9 KCNJ5 ATOH1 TLL1 CDH7 SLC46A2 NPHS2 OLIG2 NEUROG2 ZFHX3 HOXB13 TRIM67 CACNA1D CUZD1 CFAP276 IER5L COMMD3 ZMYND11 NPAS4 FAM163A ANKRD27 ESYT3 CGB8 SUSD4 AMOT IL15RA CDH11 FEZF2 HPCAL4 NFIX FOXD2 ST8SIA2 NKX2-1 IGFBP5 EPAS1 CRMP1 HOXC6 SFRP1 GRIN3A GIPC2 TET2 NBPF11 FRMD3 KLF4 PAX6 ACSS1 CHST8 HOXD3 KCNIP4 ABCG4 CGB7 GRM7 CDKN2C ADRA1A LBH SLC5A5 SLC9A3 SOX14 HOXC9 FEV ICAM4 DUOXA2 EGFLAM KCNC4 SLC6A5 PTGER2 OTX2 IL1RAPL2 CEBPD PAX7 ASCL2 NKD1 TAL1 INSRR GSC KCNJ3 SIX3 SLC30A10 NTRK3 CDH6 FGF20 TP73 ADAMTS18 CRTAC1 HES7 CALCA VSX1 HOXC12 HES2 PDGFRA DGKI FLRT2 DNER TNFRSF1B GPR158 NRG1 WRAP73 NEUROD1 DIO3 HMX2 CLSTN2 LIPG SLIT2 HOPX DUOXA1 PPP1R13B SHOX2 MEGF11 SCARF2 GDA HOXB3 NBPF3 EPS8 GFRA1 ADM GALR2 SLITRK5 USH1G PLXNA2 HLX ALOX15 GRIN2D LHX4 SLC60A1 MAB21L1 DCHS2 PKP1 HOXD12 ST3GAL1 SORCS3 ALX4 SORCS1 CRIP1 PRKCE SLC1A4 GATA6 LAYN NRG2 IRX1 ONECUT2 MAFB EPB41L4A GABRA4 ASCL1 FOXD4L3 TENT5C GUCY1A2 ELAPOR1 KCNH1 NTRK2 WNT10A TBX22 CBLN1 SHC4 NTN1 PTGER4 CTPS2 NKX6-2 ADAP2 EGR3 MAPK11 NKX6-1 PLS3 APCDD1L COCH RHOB PROK2 AJUBA WNT2 TRIM9 C1orf122 GPR83 NT5C1A FOXA1 PPM1E DBX2 SFRP5 PTHLH PRLHR ELF4 BHLHE23 NOS1 NELL1 KLF14 SLITRK1 BRINP2 ZNF503 HOXD4 RBP4 NKX3-1 SLC24A4 OCA2 FBN1 ADAMTS5 EMX1 GIMAP5 NDP CD34 NEXMIF LHX6 TMEFF2 SECTM1 DLC1 CDK16 RASL10A NIN IRX5 ABTB2 ITPKB IGF2 ABCC6 PTGDR ZBTB16 HBA2 FBXO3 OTOP3 WNT11 GPAT3 CNRIP1 GNG12 CBR3 TNFRSF11A HRK PGR MGARP RPS6KA6 CXCL14 KLHDC1 SIM2 RAB9B NR2F2 PMP22 FUT4 POU3F1 NDRG1 SPATA18 TBC1D1 ZEB2 ASTN1 KCNV1 DLX3 SOX21 TTYH1 ANKRD11 NKX2-2 PIGZ SIX1 GHSR HOXB7 RASGRF2 SLC10A4 FAM81A PDE4DIP B4GALNT2 ABCC8 CADM3 CD38 HNF1B OXCT2 MGAT5B SLC18A3 KCNA3 FOXO4 GRIA2 HOXD9 TMOD2 MAL EGFL6 ESPN BMX DDAH1 EGR4 HOXC13 PCSK1N BARX1 ZIC1 IL7 CD44 DPYSL5 ILDR2 BRINP3 SLC30A3 SIX5 RTL4 SEMA6D LRFN5 LRP2 VAX1 TBR1 LAMP5 COMP IGSF21 SLC6A20 SLC9A2 KCND3 CXCL16 GUCY2D CXCL1 BARX2 LHX5 SPOCK3 SYT12 PAQR5 WT1 THSD1 KCNJ2 ISL1 EOMES ZNF703 BMP8A BNC1 ZAR1 ACAN ETFA HLF PTGER3 LRRC71 POLE SLFN11 TPPP3 EPHA5 SIX2 DPF3 ARHGAP20 KCNJ6 PDX1 EPHB1 GSC2 CRHBP OSR2 EFNA1 PTGR3 CFAP299 CD70 ICAM5 ALDH1L1 RAB33A ADARB2 INA CHRNA3 COL27A1 ABHD6 DGCR6 KCNMA1 SLITRK2 TACSTD2 MYOD1 CITED1 HSPA4L PITX2 NGFR RASGRP1 CDH13 SCTR LONRF3 TCEAL6 SOX7 GPC4 OVOL1 SOX10 CACNB4 SLC35F3 FOXE1 WLS PIP5K1B NFIA TCEAL1 ARL5C SQOR GDF6 LTBP2 FOXD4L4 TOX2 HPSE2 HS3ST2 RAI2 NIBAN1 COL2A1 TBX2 MID1 NPAS1 TCEA3 WNT16 AMER2 HOXB1 GATA3 HSF4 SLITRK4 PENK CSF1 EGR2 VIPR2 CHRD MTM1 PGM5 GAD2 BHLHE41 MKX HOXC8 CFTR TSC22D3 GRIN2B FGF3 MYF6 ATOH8 GABRA2 MAF GFRA2 ISM2 RGCC MSX1 SPAG6 ST3GAL6 GNAS MT1X ADGRL3 CELF3 CRYBA2 KCNK13 SNX7 SRPX2 TBX1 RORB LRRC8C SLCO5A1 CCNA1 PRKCH HOXB8 CAV2 CLTRN DLX1 SLC8A3 CYP4X1 SLC6A3 FOXD4L1 GREB1L RNF128 SDC2 DRD5 AQP5 LRRTM1 OPRK1 LOX TRPA1 SPTB ATF3 TRPC6 NPY5R F2R ZNF436 MT1B NOL4 SIDT1 KCNK2 RARRES1 SOX17 HEY1 MAP7D2 CDX4 HAP1 KCNH3 MECOM PAX8 BARHL2 ST8SIA1 ERG NPAS2 OPRD1 ECEL1 DPP6 RFTN1 GSX2 KCNQ3 CIDEA WNT3 BARHL1 SFT2D2 SLC30A4 POU3F4 HAND2 GPR27 NR0B1 CTNND2 CHRDL2 NOG CYP2J2 CA3 SLC6A2 HTRA1 NEUROD2 WNT1 CNNM1 REPS2 RDH10 KL LHX2 B4GALNT1 AMMECR1 LGALS3 DLX2 AKR7A2 EFNA3 NTNG2 ST8SIA4 UNC5B GJB2 HMX3 GRK3 MNX1 RTN4RL2 RIMKLA TMEM163 MAPT DMRT1 CRHR1 RIN3 FEZ1 NGB CRABP1 ELMOD1 NPTX1 ZCCHC12 HTR1A EYA2 HOXD13 RNF121 NPY1R CYP26B1 TMEM132E SYT6 FBN2 OAF PAX5 ISL2 PITX3 JUN GFI1 FOXE3 GATA2 RSPO1 HS6ST3 GAS7 LEF1 FAM24B DUOX2 PCDH17 OLFML2B CNTFR GNA14 ALOXE3 CDK5R2 STK32B TBX5 FZD10 HTR6 FOXJ1 MAPK4 E2F4 ARHGEF7 GRIK1 CMTM2 CLCN5 PAX1 SLC32A1 FBXO39 COL9A2 PAX9 PRICKLE1

Column: onc2016427x13.xlsx-Stem_cell-like_signatures-Unnamed_8
Caption: Click here for additional data file
Genes (1012): OLIG1 H3C10 HHAT SOX3 LRRTM1 GRK5 PRKG1 CRACDL HIC1 DKK2 AMOT TGFB2 SORCS1 FBXO3 TAC1 MOXD1 DOK6 CENPL FARSA HLX EYA2 RASL10A HOXB8 FBP1 HOXD11 PGM5 ADARB2 CASZ1 MED11 PCDH8 RTL4 H4C6 GRM7 NPPC CBR3 MESP1 SOX1 FZD10 NPY1R NTRK2 EPB41L4B EFNA1 ZMAT5 CSNK1E PRKCB HOXC6 HOXC4 HEY1 POU4F2 CNNM2 HOXA1 CYP26B1 NKX6-1 COLEC12 BRINP2 ZBTB16 BHLHE22 H2AX OTX2 CYP1B1 INSM2 FRMD3 PAX1 TSLP DUOX2 CLCN5 ATAD3B LRRC71 VGLL2 ERICH5 H3C3 CRLF1 KY FBXL14 PLEC TBXT KCNJ2 GLIPR2 TAFA4 IGFBP7 WNT7A LHX6 GABRA2 SCNN1G TRHDE SSTR2 HOXD3 PSD2 NAGS CBLN1 CXCL16 EPAS1 ATOH8 HTR1E FOXD4L4 KCNQ3 H1-0 RASSF5 BMP3 EPHB1 MAGI2 PYY KLF4 PHF3 FNDC1 H4C12 SHOX DDAH1 COL4A6 OLIG3 OSR1 H4C3 JUN CNTFR KCNJ6 ZMYND15 ARID1A ATP1B3 TMEFF2 LHX4 SLCO4A1 SLC6A1 HNF1B ITGA4 H3C7 URI1 PKNOX2 WNT11 PDGFRA SLCO2A1 SCRN1 LBX1 ALX1 COL24A1 COLGALT2 HOXC9 NDUFA13 HOXC12 DLX2 SHH POU3F2 PRDM12 PARM1 CACNA1D SEMA6D FBXL8 SNAP91 ADCY8 MPHOSPH6 UCN TMEM65 NRIP3 HTRA1 PXMP2 SLC30A2 ATF3 COL9A2 PARP12 DMRT2 SLITRK1 TMOD2 SHQ1 CFAP276 DMRT3 FZD1 MSC HTR2C FBLN7 ETV7 ZFYVE28 DKK1 CRYBA2 HOXA4 EGR4 LOX SLC6A5 NOL4 TCEAL8 ELOVL2 NRG2 ZIC1 PPM1E PIR GDNF GRIK3 DRD4 TRIM67 KCNK4 PAX7 HOXA10 FGF10 GBX2 H4C1 HAP1 HOXC8 GJA9 H4C13 ANKRD27 LHX5 SIM2 FBXO39 H4C4 DGKG HMX2 PAX8 PTGER2 CITED1 PIP5K1B GIMAP5 SHOX2 LTK AUTS2 ACVR1C IRX3 INPP4A CDC50B ANKRD20A1 GABRB2 DCLK2 ZIC4 PAPOLA TSSK6 FAM89A CCBE1 INTU ST8SIA1 DMRT1 SIX2 IL20RA TAL1 DLX1 ST8SIA2 PTAR1 LHX2 FOXD3 IRAK3 STEAP4 WNT3A H3C6 IL7 TWIST1 BMP6 PRAC1 DUOXA2 PDE8A CH25H EVA1C SLC32A1 EML5 STK17A ASAH1 PTGR3 BATF3 MCHR2 AATF PODN CIDEA RGCC NEUROD1 NPTX2 GPR50 NKX3-1 TLX1 SCIN FGF3 PLXNC1 EPHB3 TET2 EPS8 ALKAL1 POLR2I OAF DUSP4 CRHR1 SOX17 METRNL WRAP73 SLC30A4 B4GALNT2 TBR1 PCDH10 HOXD4 BTG2 RSPO2 EEF2 MAFB PIGZ H3C11 DUOX1 GNA14 SLFN11 KCNK12 CACNA1G OPRD1 ERBB4 DUOXA1 TRIM7 POU3F4 FIGLA CALCA CXorf58 CHN2 FAM81A NKX2-3 KCNMA1 GUCY2D CREG2 COL12A1 WNT10A NEFM NTN4 HS6ST3 PLXNA2 ATOH1 ASCL2 NT5C1A ALX3 SCN4B MYOD1 ADAMTS15 GDA NEURL1 THBD GATA4 KCNH1 ACYP2 ANKRD13C ANKRD9 CACNA1E ALOX5 LHX8 KCNK17 SRD5A2 PTHLH ISL2 BRINP3 POLE PITX3 CRHBP SPOCK3 H2AC16 FOXB1 H2AC13 CLIP4 NKX2-8 ZNF517 NEUROD2 FEV GSTA4 SLITRK4 GPM6B ADAP2 TCEA3 ST8SIA5 SETD7 RIMKLA SORCS2 DSP MAP3K3 JMJD1C USH1G IER5L GSX2 ADRA1A MLLT3 GPR88 ALX4 CDX2 ITPKA STMN2 H2AC15 UPF3A FRMPD4 ZNF503 COXFA4L2 BMI1 BARX2 TLX3 CTCF SGPP2 FGF9 HOXB13 DMRTC1 VSIG2 C1orf122 KCNC2 LGR5 KCNA1 CTNND2 KIRREL3 DLL4 GAD1 EFNA3 HBA1 GABRA4 COCH OR8A1 ELAPOR1 STXBP6 BAIAP2 UBE2K H2AC17 NKX3-2 EGFR SLIT1 VAX1 SPAG6 HOXD12 FGF20 CCN2 NBPF11 GALNT10 BTG4 PCID2 ESAM IRX4 CTSD SLC18A3 BHLHE23 LTBP2 FEZF2 PTGER3 GATA3 NRG1 PMP22 RAB24 PITX1 NEFL POU3F1 H4C9 C7orf57 BMPR1B CSMD3 PABPC1L2A INSRR WLS CRTAC1 DENND3 ASCL1 TBX2 RGS9BP MNX1 PGR CSMD1 FUCA2 OTX1 PDE10A NCAM1 HOXC11 DPF3 DSCAML1 MED31 ADGRG6 GRIA2 IGSF21 BARHL1 PLXND1 NEUROG1 DOCK11 NOG TPPP3 DLX5 RGS20 ZNF365 OTP ECEL1 ZFHX3 MCOLN3 TP73 DIO3 HOXB2 CYP24A1 NPAS1 TRIM9 HHEX SIX1 ARID3C DCC SLC6A3 CD8A FOXF1 LPL RELN HOXD9 SORCS3 KCNQ5 CDKN2C PRKCE HOXA2 CHRD ESPN SLITRK3 PENK OTOP1 ZIC2 PRELID1 WNT10B PCSK1N CFTR PDZD2 H2AC11 NKX2-2 CA3 HOXD8 PAX2 ANXA2R CACNA1B H4C14 U2AF2 HOXA13 WNT6 CUEDC1 ADRB1 CDK5R2 VSX2 POU4F3 BHLHE41 GRM3 LCORL H3C4 CNNM1 CORO6 RBP4 KCND3 NKPD1 CDC7 TNFRSF11A RGS6 CAMK2N1 ADCYAP1 B4GALT6 ASXL1 HOXD1 RFX6 TBX3 MLNR BACH2 MRPS18B GSC KCNQ1 PAX9 NAV2 PPP1R14C H3C2 MSX1 MGARP MID1 FOXD4L1 SLC8A3 PRICKLE1 HOXB3 MAPT WNT2 TRIM36 GHSR TRADD TBX20 OXCT2 PTGER4 ABCA8 ANKRD18B PAX6 RTN4RL2 HSPA1B ANKRD18A GCM2 QRFPR HOXD13 SOX14 ZCCHC2 HPCAL4 FBN2 FOXC1 CLIC5 NR2E1 GPR101 LRATD1 NTRK1 ADRB3 TIGD5 RSPO1 MEOX2 NRCAM PTPRT DACH2 FUT4 CHODL VWA3B SOX21 UCP1 MDGA1 TMEM106C FAM43B GREB1L FOXA2 DCHS2 OTOP3 SLC25A33 ZNF711 SLC9A3 HMX3 H2BC12 CLEC14A WASL RASGRF1 GRIK1 SRRM2 CXCL14 RPS6KA6 ADM NKX2-1 LHFPL3 ADRA2A LRRC47 BARX1 GPC5 TBX1 BMAL1 PTGFR EN1 CLSTN2 H2BC17 EPHA5 B4GALNT1 RSPO3 MYF6 GSC2 FFAR4 GATA6 CYP27B1 ZNF436 CUL4A H2BC13 RBM24 CGB7 MAB21L2 EPHX3 GFRA1 ASTN2 SYT10 EN2 CEBPD EGFL6 DGKI PRDM13 VASH1 KCNA3 SLC10A4 RNF128 MYO5B KL NKX2-5 INHBB GATA2 VSX1 PNRC2 ICAM5 LRP2 SLIT2 PLEKHJ1 GRID1 SIX5 HOXB6 MAP7D2 SLC27A2 SLC9A2 ZEB2 MEGF11 COMP NPTX1 POU4F1 LRFN5 SCUBE3 HHIP ELAVL1 CXCL12 MT1A FZD8 BCL2 HTR1A HES7 EGR3 TMEM26 DLX4 AFF2 LRCH2 RYR3 LRFN2 ONECUT1 F2R IRX5 TNFRSF25 HOPX CA10 PLCB1 MTSS1 LAYN HAND2 TBX22 GAD2 GSDME H3C8 SPON1 COL19A1 HSPA6 ROBO3 OTOP2 CHST8 ELAVL2 TRH SIX6 PRLHR HOXA3 H4C11 DCLK1 APBB1IP CYP26A1 EMX2 ADAMTS18 FOXG1 EBF1 KAZALD1 TGFA FUZ HS3ST3B1 GDF6 NR2F2 NTNG2 LAMP5 OGFRL1 GRIN3A P2RX5 SLC22A3 DPY19L2 SLC30A3 BMP8A NR4A3 WT1 TCF21 GFI1 HYOU1 FOXE1 ZCCHC14 PLA2G7 FLRT2 FOXL1 CNRIP1 RIPK3 COL2A1 GJB2 HOXC5 H4C2 IGF2 CFAP91 PAX3 NFIX EYA4 ESX1 PTPRU MAF PARD3 VAX2 SFRP5 KCNV1 SF3A2 IKZF3 DLGAP5 H3C1 FOXQ1 TLX2 HNRNPM MAPK4 SIDT1 FOXF2 FEZ1 H4C16 NPNT DHH MT1B ILDR2 YAF2 TLL1 TSPAN6 CDH7 SELENOS TFAP2E SIX3 LYSMD2 HES2 STC2 IGFBP3 LMO1 NELL1 TUBA4A FOXD2 FAM163A HSF4 MT1H HOXA6 RAX GINS1 CGB8 SOD3 SDC2 TBL3 MSX2 EVX1 GPR6 LMX1B SV2B FOS PROK2 VSTM4 TBCB AQP5 HLA-A SLCO5A1 DLX3 MYB YRDC RASGRP1 FOXD4L3 COL27A1 CBX8 RIN3 PDE4DIP PCDH17 UAP1L1 SOX7 CBLN4 ADAMTS5 BARHL2 ULBP2 H3C12 HOXA7 GPR12 GSX1 VGF ADGRL3 MICB WNT16 CD44 ULBP1 GALNT18 AHR VDR SLC26A4 PAPPA MAB21L1 ASTN1 LYPD1 HRK DHRS13 PPP1R10 INA HOXB1 CD34 KLK4 ZBTB7A FLI1 GADD45G ARL9 MKX SOX5 SCD5 SCTR CAMK2B KCNK13 PRDM14 NGB EEF1D CALCR HTR1B DSC3 CCDC170 OLFML2B COL25A1 EPB41L4A STK32B RAI2 TAP1 PDX1 KCNC4 RNF152 KCNH3 HOXA9 RGS10 APOO NTN1 DARS2 FZD2 HAND1 TMEM132E SIM1 TCF15 UQCR10 SLC35F3 TRPC5 LONRF3 SFRP4 HOXC13 NKAIN2 MT1X TM6SF1 OCA2 WNT1 CDH23 MT1M PITX2 CMTM2 H2AC12 ABCC8 HLA-C HLA-B ZNF335 SLC24A4 HOXB7 UNC5C HBA2 TFAP2B CDT1 DLK1 TRMO GALR2 RAB6C ONECUT2 HSPA1L GUCY1A1 SHISA2 ISL1 SLC1A2 CFAP299 FERD3L VIPR2 H4C5 HLF NRN1 H4C8 RPRML ADCY4 POPDC1 BNC1 NKX6-2 EOMES DRD5 KCNK2 ARHGAP20 NPAS4 FOXL2 REPS2 COL4A5 CYP26C1 PHOX2A ABTB2 TRPA1 SUSD4 TTYH1 TUBA4B PKP1 HLA-G SFRP1 CD70 IL1RAPL2 PHOX2B MAP3K5 HPSE2 DACH1 PTGDR ALOX15 RSL1D1 SSTR1 CHRDL2 TMEM88 LGALS3 HTR7 SHC4 NPR3 RAB32 NEUROG2 SLC1A4 GHR TMEM59L TFAP2D MAL NXPH4 OLIG2 RUNX2 EDEM2 ELMOD1 H2AC18 HSPA1A BCL2L10 CLTRN PTF1A MMD2 ANOS1 SYT12 GPAT3 OTUD6B NEUROG3 CEMIP FOXJ1 SHROOM1 GDF7 TBX5 TTPA MORF4L2 FGF5 ESYT3 KCNAB1 TBX21 SLC35D3

Column: onc2016427x13.xlsx-Stem_cell-like_signatures-Unnamed_9
Caption: Click here for additional data file
Genes (1066): TRIM67 ZFYVE28 PDE8B DIO3 PPP1R13B C1orf94 TTLL9 PTHLH LRRTM1 CALCR BARX2 FAM81A GPR62 MGARP TRIM9 CHD5 SEMA3B WT1 RAB9B FEZ1 HOXA2 ANKRD18A CITED1 RNF2 HES2 HOXB13 DDX25 MLLT3 IL7 GABRA2 MED31 FOXQ1 MESP1 LGALS3 KCNS3 SLC30A2 RASL10A F2R MECOM BARHL1 PDGFRA KCND3 MAB21L2 CCNA1 GRHL3 NTN1 CDKN2C CALCA TCAF2 IL17RB ROBO3 ARL5C SCN4B NR4A3 OVOL1 NOL4 ERBB4 TNFSF9 ENTPD3 COL25A1 CDX2 SLC6A20 RTBDN IL17D PIR PLP1 WSCD1 PDE10A MAFB ABTB2 SOX8 USH1G HLX NPAS4 HPSE2 CHST8 HHAT LRRC71 BRINP3 CBLN1 NKX2-2 CIDEA GSX2 LRFN5 NEGR1 ESPN RASSF5 LY6H RIMKLA PITX1 PRDM13 TLL1 GNAO1 HNF1B ONECUT2 COL4A5 PHOX2B ASCL4 ACAN TBX3 SCIN STX1A DLX1 BLVRB PIGZ BARHL2 FBXL8 KCNS2 WNT6 FERD3L DLX4 MSX2 PODN ADAP2 SLC9A3 MT1H FGF20 TAC1 VAX1 GATA2 SSBP4 GRK5 CR2 HOXA10 FEV ELOVL2 ADCYAP1 ANXA2R SPON1 DOK6 AGAP2 MT3 ADGRA2 DLL4 RYR3 IRF4 SLC6A1 TFAP2E GRIK1 NOTUM HOXB1 RPS6KA6 EPAS1 LHX3 BTG2 NCAM1 ARHGEF7 GPR174 THBD GPAT3 OSR2 GDF6 CHODL PRUNE2 ZNF436 NKX2-1 MICB ADAMTS15 PKP1 EGR2 FAM78A KLHL1 HOXB2 ATOH1 ULBP1 PLXNA2 CFAP276 CBX8 WNT11 BMP6 FNDC1 DUOXA1 LHX2 TCF21 FZD10 ISL1 NOC2L SPOCK3 OTOP2 PXMP2 FAM43B DPY19L2 GRB10 TMEM132E HEY1 SPTBN4 CACNB3 RAB11FIP3 MYOD1 CXCL14 FUCA1 PDE8A INKA1 NKX2-5 TBR1 TFAP2B THBS2 ELMOD1 UNC5B TLX3 GATA3 PAX2 DCLK1 FBN1 ULBP2 CYP2A6 TMEM54 TCEAL8 NEFM SLC30A3 DLK1 HLA-A KLF4 PPM1E SPTB CPM SLC17A7 CD34 RBP4 TLE2 GAD2 FRMPD4 KCNK4 ITPKA GRIK3 COL4A6 RFX4 TTYH1 MAL AMELX MAST4 DLK2 FZD1 ESAM FNDC5 GABRG3 SLC17A6 EGR3 PRKCE TNFRSF1B CRYL1 FOXB1 SLC24A4 B4GALNT1 PLEC TMOD2 ACTL6B EN2 REEP1 KCNC2 NRIP3 SYT7 LAMP5 CLTRN SIX3 TMEM163 NR2E1 SLC35D3 FRMPD1 RARRES2 ESX1 GSC2 HS6ST3 MLPH RUNX2 GABBR2 HRK GDF7 CD8A SKAP1 RBP7 CACNA1A KCNK17 DMRT3 SCD5 SHOX2 PRKD1 MT1M IL10RA GCC1 KCNH3 RAPGEF4 PAPPA BRINP2 TMEM88 NBL1 AMPH GPM6B PPP1R14C CADM4 HOXC8 FRMD3 KL NEUROG1 RNPEPL1 NTNG2 BCL2 RFX6 ADRA2A C1QTNF5 NRG2 CRMP1 FUT4 HES7 RNF128 POU3F2 RIPK3 EIF4E3 FLRT2 ISL2 GRIN3A NPY5R CRH LMO1 LRATD1 POU3F1 PDE1B EFNA3 HOXD3 FAM167A NEUROG2 RGS9BP EPHA5 LRAT CDH23 ADAM15 INSM2 FAM163A WNT7A FBLN7 PYY IHH DRD4 NIBAN1 CHRD SLFN11 LAYN SLIT2 CNRIP1 TLX1 FOXD4L3 KY DSCAML1 CNTFR ZEB2 ARL10 PCDH17 HOXC6 DCC STK32B KCNA5 EVX1 PRLHR MSX1 GCM2 CGB7 RGS10 FBXL14 ZIC4 NRN1 GSN COL8A1 EFNA1 CDH7 NEFL SCUBE3 NPAS2 HOXD13 ZBTB16 NTRK2 HR HAND2 DSC3 MYO5B CFAP91 CASZ1 ALOX15 PROK2 NRXN1 KCNIP2 NXPH4 HTR1A SLCO5A1 IRX1 CDH6 FOXJ1 GATA4 TRIM28 GABRA4 CLCN5 DNER PSD2 IGSF21 PABPC1L2A CRIP1 TCEA3 EGFL6 CBR3 CAMK2N1 MAPK4 HTR7 HSPA1L HOXD8 HOXB7 COL24A1 HAND1 ADGRB2 TBX21 CYP26C1 CFAP184 GDNF GAB3 CNNM2 GALNT16 KCNJ10 PHLDB1 BNC1 DRC5 HOXC11 PTGR3 TMEM106C TTLL7 CLIP4 KCNQ3 CHAD EYA4 CACNB4 GUCY1A1 TBX20 MMP2 LMX1B LRCH2 ARID5B DTNB DMRT2 RSPO3 HOXC4 PTGDR CBX4 FGF5 HBA1 NEUROD2 NKPD1 MAPK8IP2 NKX6-2 SSTR1 HOXB6 POMC ADAM22 FXYD7 FUT9 SRRM4 KLK4 SLC30A4 FOXC1 OXCT2 SLITRK1 SLC1A2 NEUROG3 VASH1 WNT2 PITX3 TRIM36 KCNK3 DCLK2 CA10 SECTM1 BMP8A POU3F4 HSPA6 GRK3 TTPA SLIT1 STMN2 TMEM59L POU4F3 LTBP2 CYP26A1 MYF6 DKK2 SLC16A11 LRP2 FOXF2 PARD3B FOXD4L4 LBX1 HSF4 TFAP2D WNT5B HOXA1 DRD5 NPR1 BARX1 HOXD9 CYP26B1 PHOX2A ECEL1 ZFHX3 NOXO1 NRGN GAST ANKRD35 PRKG1 BHLHE41 DPP6 PRKAG2 ADARB2 RAX PCGF5 CSMD2 FFAR4 BCAN HOXD12 LMOD1 GPR12 TSLP DUSP4 FOXL1 CHRDL1 MEIS1 SLCO3A1 DLX2 TCEAL1 PRKCB SFRP1 ALKAL1 HES5 MMD2 NELL1 KCNC4 OTP HS3ST4 FBP1 HPSE CHRDL2 HOXA9 ADRB1 GABRB2 MT1B HOXD4 SLC27A2 WRAP73 SLC10A4 HOXA4 TAL1 PCDH8 GATA6 GSX1 SIX6 TAP1 SIX2 DLX5 KISS1R OTX1 TMEFF2 SOX7 RIMS4 PAX6 GRIN2D ALOXE3 OAF CAMK2B CBLN4 ACADL FEZF2 KCNMA1 OCA2 TACSTD2 NKX2-3 KAZALD1 ARID3C CACNA1B NBPF11 KCNA3 SPON2 ABCC8 FBXO25 REPS2 TRPC5 ERICH5 KCNIP4 GUCY2D CLEC14A NKX6-1 LHX4 ST8SIA2 HOXA6 HMX3 STXBP6 ANKRD27 PENK CACNG8 LRFN2 ZACN SHC4 SNCAIP SORCS1 NFIX VSX1 SFRP4 NTRK1 IRX3 MCOLN3 FAM89A SYT12 CNTNAP5 RSPO1 SLC26A5 HBA2 CDH4 SFTPC ELAVL2 HOXC12 PTF1A EPHB3 CRHR1 ALX4 GJB2 CNTN2 SATB2 CRTAC1 NFIC NR2F2 LYSMD2 HPCAL4 GLIPR2 PARM1 GPC3 CDC50B RASGRF1 CLSTN2 DACH1 OSBP2 CACNA1D CDX1 CACNG3 EBF3 SHH SIM2 PGM5 SPAG6 MSC MT1A SAMD11 EPHA4 ONECUT1 COX6B2 HS3ST3B1 INSRR SOX17 PRR18 FGF8 HOXC5 OSR1 RPS6KA2 GRM7 RIPPLY2 LHX5 SORCS3 EPB41L4A CA7 C1orf115 AMER2 BHLHE23 OLIG3 LHFPL3 NKX3-1 NIN TMEM185A KCNJ3 ELAPOR1 GJA9 SGPP2 SLC6A11 CD47 LEF1 ANKRD18B OTX2 ZFPM1 ALX3 CHN2 EVA1C EGR4 GPR26 DPYSL5 FIGLA RGS9 HMX2 PIP5K1B RXRG FOXG1 ATOH8 SLC6A2 APBA1 MEOX2 NPAS1 CORO6 PDE4DIP CERKL ZNF503 CEMIP PRAC1 FOXD2 LTK GPR150 SLC35G1 OLIG2 HSPA1B NEUROD1 CNNM1 ADAMTS17 TRH SLC1A4 SNAI2 NPTX1 SLC60A1 TMEM151A PRSS12 KLHL13 EBF1 KCNQ5 SFRP5 SRD5A2 ARHGAP20 ARL9 FGF11 RAB33A HIC1 XYLT1 NAGS KCNK13 GHSR NFIA DGKI CYP39A1 PGR VAX2 SLC25A27 HHIP SIM1 GBX2 TAFA4 SLC6A5 OTOP3 MADCAM1 KLHL17 LGI3 KCNJ4 CACNA1G FZD2 ADAMTS18 P2RX5 LGR5 HEYL GPR6 SOX14 SEZ6 LONRF3 DPF3 DUSP8 RAMP1 VAV3 IRX5 JUN VGLL2 NT5C1A SUSD4 KCNQ1 NDRG1 ZBTB7A PKNOX2 MXRA7 COMP RCSD1 IL11 CCDC50 RBBP7 IRX4 SSTR2 IGFBP3 SNTB1 ILDR2 TBXT OPRD1 TBX2 SOWAHA PAX1 UCP1 TRADD EN1 TBX1 KLHL14 RTL4 CYP27B1 LHX8 MAP6 ITIH5 MAN1C1 ANKRD20A1 SLC35F3 NEURL1 CTNND2 ADCY4 SYNE1 DHH HES3 PADI2 OLFML2B GSC DUSP6 NKX3-2 PDZD2 CGB8 ITGA4 ATF3 EPHA3 TWIST1 CYP24A1 RARA PTPRU FOXD3 PAX9 TLX2 ZMYND15 KCNA1 ST8SIA4 SLC9A2 RASGEF1C ASCL2 GALNT18 FOXL2 MAB21L1 SMOC2 HLA-B CACNA1E COL27A1 SLCO2A1 NPR3 EGFLAM NOVA2 FOXF1 KIAA1191 DUOX2 MAPT TPPP3 PCDHGC4 CAMK2N2 PTPRN2 SV2B KCNK2 GRIN1 FOXE1 PRRT1 DUOXA2 COL2A1 WNT3A CHDH ETV7 ASTN2 CIART DCHS2 SEMA6D EPHA10 ABCC3 BHLHE22 COXFA4L2 EPHB1 KCNK12 KCNAB1 C14orf132 WNT10A CYP2J2 CLXN ESR1 VSX2 SLC6A3 SLITRK3 SIX1 RAB40B NRG1 GRID1 POU4F1 SHOX WNT16 EOMES NGFR NAV2 HCN4 PHYHIPL METRNL SCNN1G WNT1 LPL CDK5R2 ADRB3 COMMD3 FGF3 BATF3 POU4F2 IMPDH1 ENTPD2 CLIC5 TP73 GRM6 COLEC12 PTPRT CRLF1 PTGER2 ZIC1 ST8SIA5 TRIM7 DGKG VDR TIGD3 NKX2-8 TET2 RGCC LHX6 HOXB3 PTGER3 MLXIPL KCNF1 COLGALT2 PAX7 FBLN5 KIRREL3 GNA14 ASCL1 BMAL1 PAX8 NGF FBXO3 HOXD1 SLIT3 TBXAS1 GKAP1 CRYBA2 RTN4RL2 HS3ST2 DUSP15 DMRT1 SMPD3 GPC5 CYP2A7 SLC22A3 ICAM5 LRBA C1QL1 PARP8 ICAM4 PTGER4 CYP2A13 CDC20B HOXB8 DKK1 BMX DACH2 HOXA13 EXOC3L2 IGFBP1 POLR3GL HSPA1A ADCY8 NPNT HLA-F FGF9 PAX3 PTGFR SLC30A10 AATF GALR2 ASTN1 YAF2 ADGRL3 ATP1A3 INA RSPO2 RGS20 GRIA2 TACR1 RPRML ELOVL3 GHR KCNH7 HTR6 ABCG4 SIDT1 PRKCH OTOP1 FOXA2 AQP5 CLEC4G AMN UCN ASIC1 CMTM2 NPY1R PDX1 COL12A1 CD70 CSMD1 UNC5C STC2 KCNH1 TBX5 HTRA3 COL9A2 POLE DYNC1I1 MNX1 ELAVL3 PAX5 HTR2C NKAIN2 SH3GL2 CH25H B4GALNT2 SCTR HHEX GPR101 FOXD4L1 HOXA3 PITX2 PLXNC1 TGFA DLX3 CXCL16 NEFH SLC26A4 RTL5 WNT10B ERO1B PMP22 MYB GPR88 FBN2 CSF1 PLLP KCNV1 HLA-C DCX IL1RAPL2 SEMA4F FRAT1 IKZF3 DUOX1 SLC40A1 PRDM12 HOXA7 KCNJ9 CSMD3 TMEM255B AVPR1B LAMB1 SYT6 PCSK2 GIMAP5 RAB6C ADRA1A SLC32A1 FLI1 CD38 MKX FOXE3 DDAH1 GPD1L

Column: onc2016427x13.xlsx-Stem_cell-like_signatures-Unnamed_10
Caption: Click here for additional data file
Genes (620): CGB7 CHRD RIMKLA SCNN1G HHEX CAMK2N1 EN2 ESX1 LTBP2 ADAP2 PAX3 IRX4 PTGER3 PPM1E JUN DMRT2 ADCYAP1 FBXL8 NEUROG1 ILDR2 PHOX2B MT1A IGSF21 GABRA4 RYR3 RPRML ADARB2 PKNOX2 EFNA3 CNRIP1 COMP CITED1 ISL2 DUOX2 NKX2-8 PTGFR KL TRPC5 MESP1 PTGR3 SLC32A1 RIPK3 HOXB8 TRIM36 WNT3A DIO3 TLL1 NCAM1 PCDH17 LONRF3 GPR88 PXMP2 HMX2 CRHR1 PROK2 GIMAP5 SLCO2A1 ZFHX3 ELMOD1 GRID1 STK32B GRM7 KCND3 RBP4 SUSD4 SCD5 PITX1 PIR FGF3 FLI1 DLX2 HES2 CHRDL2 CHST8 FLRT2 GJB2 DUOX1 EN1 HOXB2 CD34 ZMYND15 TMOD2 RGS9BP BRINP2 ASTN1 OTOP2 NKX3-1 NPAS4 SORCS3 FRMD3 LGALS3 HBA2 TFAP2E CORO6 ANKRD18B KCNV1 STMN2 ABTB2 RNF128 ZFYVE28 KCNH3 NKX2-2 HPCAL4 VSX1 BHLHE23 PAX2 NEFL CBX8 DCC PAPPA ERICH5 LMX1B PTF1A MT1M SRD5A2 CSMD3 KAZALD1 LAYN ATF3 FEZ1 CRYBA2 NELL1 POU4F2 ALX4 EPB41L4A ARHGAP20 ZNF503 RTL4 KCNK4 OPRD1 HOXD12 DLX1 HOXD3 NEUROG3 MAB21L1 FUT4 RGCC SHOX LYSMD2 PODN ATOH8 SCTR CYP24A1 ZNF436 CACNA1E HS6ST3 OLIG2 AQP5 OTOP1 DUSP4 PENK NPR3 TTYH1 PYY ADAMTS18 HAND2 WNT10B NPNT OSR1 CBLN4 TPPP3 BMP8A TMEFF2 ASCL2 GSC LRCH2 PABPC1L2A SLC24A4 DCHS2 ITPKA RAB6C KY REPS2 EPAS1 PMP22 KCNA1 GALR2 MYO5B SIX1 SLC30A2 TSLP SLCO5A1 MYOD1 CACNA1D TRH ASCL1 EOMES SSTR1 HHIP MSX1 GUCY2D HOXB3 FFAR4 OTOP3 ICAM5 ITGA4 PARM1 CFAP276 LGR5 HSF4 COL4A5 BARHL1 SOX7 SLC6A3 EPHA5 LHX8 HHAT SPAG6 SFRP5 NEFM WNT11 VDR SLITRK1 ASTN2 MT1B PDZD2 ANKRD27 KCNAB1 FGF9 BHLHE22 OCA2 NRG2 PTGER2 BTG2 SFRP1 WNT1 CASZ1 GAD2 NPAS1 GABRA2 VAX2 CHODL HOXD13 WNT16 NAV2 PIGZ INA GPAT3 PKP1 TRADD GPR12 ESPN CYP26B1 FOXD4L3 NRG1 DMRT3 ISL1 KCNK13 SLC30A4 OXCT2 HOXC6 MCOLN3 SLC9A2 HOXB7 ADCY8 CRLF1 HOXB6 DLX4 DHH EGR4 RSPO1 HSPA6 PAX6 ZBTB16 TMEM88 CACNA1B LRP2 CDH7 GBX2 LHX4 SLFN11 CLSTN2 CDC50B ALKAL1 EPHB3 MLLT3 FGF20 CTNND2 EGFL6 DSC3 DUOXA1 NFIX SSTR2 IRX3 UNC5C GDNF SLC6A1 CLTRN EPHB1 KCNK2 FBXO3 TLX2 DLX3 PTGER4 OTX1 GNA14 CDX2 MAL FOXB1 PDGFRA FOXJ1 NEUROD2 DCLK2 CDKN2C MSC KCNA3 SIX2 SLC10A4 METRNL SLITRK3 ATOH1 SYT12 GSC2 FOXD4L4 LBX1 HTR7 SLIT1 PAX1 GRIA2 NKX2-1 TLX1 TBR1 CBLN1 SORCS1 MT1H COL4A6 UCN SHOX2 BCL2 RASL10A NTRK2 GUCY1A1 IL7 ZIC1 USH1G CYP27B1 GRIK1 BATF3 SLC9A3 ADAMTS15 DKK1 CMTM2 DUOXA2 DACH1 FOXG1 DRD5 FOXF1 HOXC5 CLCN5 FGF5 SHH PRDM12 CALCA CRTAC1 DPY19L2 B4GALNT1 GPC5 SOX14 PIP5K1B HOXB1 TCEA3 DACH2 FZD10 HOXD8 SHC4 PHOX2A HOXC8 FAM81A MAB21L2 TBX21 IKZF3 DMRT1 HBA1 ALOX15 OTX2 POU3F1 INSRR LHX2 VASH1 PRKG1 VAX1 NOL4 FEZF2 NKX6-2 KCNC2 GDF6 CH25H LPL FBN2 FOXL2 TBX5 POU4F3 ANKRD18A KCNH1 RGS10 GATA3 SLC30A3 SIM2 HTR1A PRAC1 CXCL14 SLC1A4 KCNQ3 SGPP2 RASGRF1 RTN4RL2 OLFML2B MYF6 GATA6 MAPK4 MAPT GATA2 MKX FAM163A BARX2 THBD FEV ELAPOR1 TP73 HS3ST3B1 TMEM132E NKX3-2 NR4A3 SOX17 NEUROD1 PLEC EGR3 ABCC8 HPSE2 GATA4 GPM6B NR2F2 FAM89A SLC6A5 MAFB NT5C1A NKX2-3 GSX2 CFAP91 BRINP3 DGKI FAM43B DDAH1 FOXE1 CLEC14A ADRB3 CD70 FBLN7 B4GALNT2 WRAP73 SV2B GDF7 CDK5R2 COL9A2 NTN1 PAX7 HOXD9 CNTFR PTPRU BARX1 CYP26C1 PCDH8 PLXNA2 GSX1 CNNM1 DPF3 SLC1A2 GHSR FZD2 FOXD4L1 HLX PTGDR BHLHE41 HOXC4 COL25A1 COL24A1 LRRC71 STXBP6 ALX3 NBPF11 ROBO3 PDX1 F2R DKK2 HES7 UCP1 TMEM59L RPS6KA6 OTP ARL9 FOXA2 POLE GHR SIX3 MGARP CIDEA FOXD3 PGM5 HEY1 BNC1 DSCAML1 NEUROG2 LTK HOXC12 TRIM9 ONECUT1 KIRREL3 NAGS POU3F4 CDH23 EFNA1 SPOCK3 ADGRL3 ECEL1 FOXD2 RASSF5 INSM2 HNF1B ZEB2 ANKRD20A1 MNX1 POU4F1 TBX3 PITX3 FBP1 KLF4 ESAM PTHLH TRIM67 GRIK3 HTR2C WNT10A RAX LRFN5 PDE4DIP RGS20 ONECUT2 NTNG2 NPTX1 GJA9 ERBB4 CGB8 SCN4B TBX2 VSX2 KCNC4 FRMPD4 LHX5 CYP26A1 WNT7A NKX6-1 TAL1 LRRTM1 COL2A1 HOXD1 PRKCE ADRA2A HOXD4 IRX5 TET2 PAX8 SEMA6D DGKG FOXL1 DOK6 GRIN3A GALNT18 ADRB1 RSPO2 HMX3 IL1RAPL2 BARHL2 SLC35F3 GPR101 LHX6 SPON1 ADRA1A COLGALT2 PGR COLEC12 WNT2 ANXA2R PTPRT NPY1R CACNA1G NTRK1 ST8SIA2 PRLHR TBX1 CA10 HOXB13 WT1 SLC26A4 CD8A HOXC11 SIX6 TAFA4 CEMIP ZIC4 WNT6 PAX9 LRATD1 ADCY4 CSMD1 HRK SLC27A2 CBR3 KCNMA1 COL27A1 COXFA4L2 SLIT2 DLL4 PITX2 OAF FIGLA KCNK12 EVA1C SIDT1 LAMP5 CXCL16
